Paper: PMC4217076
Source: Rummagene, which extracts columns of genes from supplementary tables. Genes are given as human symbols even where the study used another organism, and not in the table's order.

Column: mtna201451a.pdf-4-Gene_symbol
Genes (37): RTL5, ASB2, CACUL1, ELMO1, SMAD7, MCF2L, OTULINL, RSRC2, NEK3, ST8SIA6, CLIP4, NRIP1, CDC42EP3, CDH19, ELAC2, CDK5RAP2, RFX2, IKZF1, RASL11A, ANGPT1, TUBGCP3, NRROS, ERMP1, ADAMTSL4, OSBPL2, RPS28, BAALC, PKD1L1, GGTA1, PDZD8, ITPRID1, TMEM132C, SASH1, AP1G2, STIM1, NMD3, REG4

Column: mtna201451x1.pdf-9-gene_ID
Caption: Click here for additional data file
Genes (7): TXNDC2, ARHGEF17, VPS9D1, POLR1G, ANGPT2, PMVK, PPP1R13L

Column: mtna201451x2.pdf-3-Integration_ID
Caption: Click here for additional data file
Genes (10): ITPRID1, EHD1, PPP1R13L, ANGPT2, POLR1G, PMVK, TXNDC2, ARHGEF17, ERMP1, ANGPT1
